Paper: PMC4083270
Source: Rummagene, which extracts columns of genes from supplementary tables. Genes are given as human symbols even where the study used another organism, and not in the table's order.

Column: TSWJ2014-903602.pdf-5-Gene_symbol
Genes (18): ACTN1, ANXA2, CD44, CKAP4, DIP2C, EMP2, EPS8, FAM114A1, HTRA1, PPP2R3A, PRSS23, RIN2, SCML1, SEPTIN10, SOWAHC, TGFBI, TJP1, TNFRSF12A

Column: TSWJ2014-903602.pdf-5-Gene_symbol_1
Genes (15): ANXA2, CCN2, CD69, DIP2C, GAS2L3, GIMAP6, GMFG, IRAG2, ITGB5, PLEKHA1, PLK2, RCSD1, SEPTIN10, TM4SF1, ZNF703

Column: TSWJ2014-903602.pdf-5-Gene_symbol_2
Genes (18): CD44, CKAP4, CTBP2, EMP2, GNA11, GRIK5, LAMB1, MYO1B, NIBAN2, NUAK1, PFN2, PLK2, PLS3, RAI14, RIN2, RND3, SRGAP1, VEGFC

Column: TSWJ2014-903602.pdf-6-NUAK1
Genes (6): ACVR2B, BCOR, GRIK5, ICAM3, IQGAP2, PTK2

Column: 903602.f1.pdf-3-Unnamed_0
Caption: Supplementary materials contain the detailed model and parameter setting descriptions of three algorithms. Five tables and four figures are also included. These three algorithms are SAM, PLS and SVM respectively. Table S1 provides the measured and predicted SF2 values of 59 cell lines of NCI-60 platform. Table S2 provides the statistics of clinical parameters of the cancer patient datasets. Table S3 lists the symbols of 129 genes selected by SAM analysis. Table S4 and S5 provide the gene ontology terms and KEGG pathways enriched in the 129 radiation sensitivity signature genes. Figure S1 and S2 provide the survival curves of the patients in colon cancer and ovarian cancer respectively. Figure S3 and S4 provide survival analysis of colon cancer and ovarian cohorts respectively using ten hub genes reported by Eschrich et al
Genes (19): AHNAK2, BCAR3, CBR1, CCDC9B, CCN2, CKAP4, CUEDC1, EPS8, GNG12, ITGB5, NEK6, PARVA, PLK2, PLS3, PTPN14, RASAL2, TM4SF1, TUSC1, ZNF703

Column: 903602.f1.pdf-3-Unnamed_1
Genes (20): ATP1B1, DENND2B, GPX8, IL17RC, MYO10, MYO1E, MYOF, NIBAN2, NR2F2, PPP2R3A, PTGR1, RIN2, S100A16, SCML1, SH3BP4, SOWAHC, SRGAP1, TJP1, TSPAN6, ZFHX3

Column: 903602.f1.pdf-3-Unnamed_2
Genes (19): ACTN1, ANXA2, ARMC9, BACE1, CD151, CTBP2, DIP2C, HTRA1, LHFPL2, MYO1B, PLEKHA1, RAI14, RBPMS, S100A13, SH3D19, SYTL2, TGFBI, TWF1, UEVLD

Column: 903602.f1.pdf-3-Gene_symbol
Genes (20): CD44, DSTN, EMP2, EPHA2, FAM114A1, GNA11, IGFBP3, LAMB1, LMCD1, LMNA, NCKAP1, NHSL3, PFN2, PHLDA3, RND3, SEPTIN10, SERPINB6, TNFRSF12A, WWTR1, YAP1

Column: 903602.f1.pdf-3-Unnamed_3
Genes (19): BEAN1, CORO1A, CTSD, GAS2L3, HMOX1, IRAG2, LAMB2, LIF, LRP11, NQO1, NUAK1, P4HA2, PRSS23, PTK2, SNX7, THAP10, TTYH3, VEGFC, ZNF532

Column: 903602.f1.pdf-3-Unnamed_4
Genes (18): ACVR2B, ARHGAP9, CD3D, CD53, GIMAP6, GMFG, GRIK5, IKZF1, IL23A, LSP1, MYO1G, NSUN6, PTPRC, RHOH, RNASE6, SLAMF6, TRIM73, WAS

Column: 903602.f1.pdf-3-Unnamed_5
Genes (9): BCOR, CD69, DCP2, ICAM3, IL2RG, IQGAP2, PRKCQ, RCSD1, SLA
